Source: Rummagene, which extracts columns of genes from supplementary tables. Genes are given as human symbols even where the study used another organism, and not in the table's order.

Genes (7): CD163, HHLA2, CD68, CTLA4, CD4, CD8A, STING1
Column: 262_2024_3791_MOESM1_ESM.docx-0-Reagent

Paper: PMC11303638
